Paper: PMC5407186
Source: Rummagene, which extracts columns of genes from supplementary tables. Genes are given as human symbols even where the study used another organism, and not in the table's order.

Column: v1.xml-Table_1-Protein_human
Genes (15): DPP4 AZGP1 CD38 ASPN STIM1 FBN1 NAAA PTK7 ICOSLG LAMB2 KLK3 POSTN CD276 VCAN FOLH1
